Paper: PMC12041266 (part 10 of 14)
Source: Rummagene, which extracts columns of genes from supplementary tables. Genes are given as human symbols even where the study used another organism, and not in the table's order.

Column: 41467_2025_59427_MOESM4_ESM.xlsx-FuncAnnoCluster-Unnamed_36
Genes (74): SUCLG1, PRKCA, NEIL2, RFX6, ZNF700, ZNF780B, ZNF20, RBM11, SRSF6, PDK1, SF3B6, NDUFA1, BHLHA15, ZNF404, SNRPE, ZNF793, RHEB, ZNF485, ZNF28, DDX39B, GTF3A, NDUFA2, MRPL47, PHF5A, MRPL43, NUP50, RPL21, ZNF440, CSNK1D, RPS7, ATP5PD, ZNF165, ZFP2, LMTK2, ZNF761, ZNF681, ERN1, LMTK3, ZNF274, U2AF1, TBCD, WDR75, ZIK1, LSM2, POLDIP3, TCF12, MRPS18B, TFAM, MAPK8IP1, CDKL5, PSMA4, THOC2, ZNF10, SRSF1, ZNF320, STRADB, FOS, ADH5, NDUFB4, VDAC2, NDUFS5, MATK, RBM15, HCFC1, MAPK11, ZBTB38, SLC25A4, DYNC2H1, ZNF799, SDHD, CSNK2A2, RPL22, TSSK6, MRPL18

Column: 41467_2025_59427_MOESM4_ESM.xlsx-FuncAnnoCluster-Unnamed_37
Genes (79): ZNF121, NDUFA1, ZNF285, PRKCA, ZSCAN26, VRK3, SRSF5, NUCLEOLIN, TLE4, MAGOHB, MRPL48, TTC1, RFX2, VDAC1, MRPS18C, MSL3B, DDX39B, AGAP4, ZNF10, ZNF761, VDAC3, ZFP2, DYRK1B, HNRNPM, PSMA1, NDUFA5, COX17, COX6C, DYNC2H1, ZNF425, CPSF3, ZNF91, ZNF395, CSNK1D, ZNF440, ZNF57, NDUFC2, U2AF1, DYRK1A, GEMIN4, HTATSF1, MATK, NDUFS5, DDX18, TIMM9, NACA, ZNF780B, UQCRHL, SGK3, ERN1, ARL10, ZNF320, ZNF287, RPL23, ADAMTS17, ZNF837, MED6, ZNF700, SNRPF, GNB2, EBF4, SUCLG1, ZNF33B, RPS7, SF3B6, ZNF485, SSB, KSR1, ZNF274, BHLHA15, ZNF155, MRPS21, DARS1, ZNF799, SRSF1, CSNK2A2, NOTCH1, GTF3A, MMADHC

Column: 41467_2025_59427_MOESM4_ESM.xlsx-FuncAnnoCluster-Unnamed_38
Genes (74): MRPS18C, ZNF320, ZNF485, HECW2, MRPL21, NDUFB3, STRADB, MED4, ZNF681, BRAF, MRPS22, VDAC2, HNRNPC, ZNF23, PHF5A, CASZ1, EIF2AK3, DNAJB11, HIC1, HNRNPA2B1, RIPK4, IMP3, SNRPG, ZNF568, PRKCA, ZNF425, HIGD2A, ZNF91, LMTK3, GTF3A, MMP2, NDUFS5, ZSCAN26, ZNF433, PSMA5, U2AF1, VEZF1, EBF4, SRSF1, RREB1, BOLA3, ZNF875, LSM5, ZNF287, SNRPF, ZNF10, NIFK, SGK1, HTATSF1, VRK3, MRPL43, ZNF285, SLC25A4, DDX18, CSNK2A2, ATP5F1C, LMTK2, DYRK1A, MRPL47, DHX9, ZNF440, HASPIN, NLRX1, MMADHC, SRSF3, HPRT1, TBCC, HNRNPDL, UQCRB, ZNF274, THOC1, HSPA4L, HCFC1, MRRF

Column: 41467_2025_59427_MOESM4_ESM.xlsx-FuncAnnoCluster-Unnamed_39
Genes (77): TRA2A, CASZ1, FOXG1, SRSF3, ZNF837, THAP4, DDX39B, MTHFD2L, HNRNPDL, ZNF850, LMTK3, LSM1, HIPK2, MRPS18C, POMP, CSNK2B, HTATSF1, MRPS9, ZNF485, ZNF599, CSNK2A2, ZNF440, NDUFS5, ZNF667, VDAC1, ZNF395, PPIL3, ZNF681, ZNF10, ZSCAN26, ZNF28, SNRPG, HASPIN, NDUFB1, TSSK6, HOXB8, ZNF285, UQCRB, MRPL18, MED6, NCBP2, TCP1, ZNF287, PSMA3, ACSL6, HIC1, RNASEL, LMTK2, RPL23, BRSK1, CSNK1D, SREBF2, ZSCAN16, ZNF568, NLRX1, ZNF282, ZNF780B, ATP5F1E, THOC7, OPTN, ZNF30, SRSF6, U2AF1, TBCA, NDUFC2, ADAMTS17, NDUFC1, MRPL21, PSMD14, ZNF91, MRPL48, ZNF558, MITF, MATK, NDUFA2, ZNF23, MRPS23

Column: 41467_2025_59427_MOESM4_ESM.xlsx-FuncAnnoCluster-Unnamed_40
Genes (77): ZNF287, SNRPG, DYRK1B, MAPT, PSMA4, ZNF557, SAR1B, YWHAZ, ZNF558, MRPS22, ZNF675, MRPL43, SNRPA1, ZNF268, MRPL19, RREB1, ASF1A, RALY, NDUFC1, ZNF721, LMTK2, ZNF285, TSHZ1, HSPE1, ZNF681, SF1, PRKCA, HTATSF1, CSNK1D, ZNF440, ZNF799, TAGLN2, RBMX, PSMD14, MED7, RIPK4, NSRP1, RPL22, MRPS18C, ZNF91, FOS, PABPC4, EEF1A2, NDUFB6, CYCS, VDAC3, SRSF7, ZNF23, HIF1A, ZNF480, BHLHA15, OAT, NDUFA1, LUC7L3, ZNF667, COX5B, DNAJA2, PTBP2, LARP7, ZBTB38, HPRT1, MRPL22, CAMK2D, ZNF282, COX17, ROR1, SNRNP48, ETV5, ACSL6, ERN1, PRPF8, UQCRHL, DYRK1A, MRPL18, ZNF837, TRA2A, TGFBR2

Column: 41467_2025_59427_MOESM4_ESM.xlsx-FuncAnnoCluster-Unnamed_41
Genes (77): ZNF480, MRPL19, ZNF155, HASPIN, VDAC2, ECHS1, TMEM126A, FOS, TWIST2, MATK, TLE2, ZNF28, ZSCAN26, THAP6, ZNF423, HUNK, RPL22, ZNF721, SRPK1, THOC2, HNRNPDL, MRRF, CCT6A, ADCY7, ZNF681, ZNF558, CSNK1D, SRSF7, GEMIN6, SRSF3, ZNF799, SBK1, MRPS9, BCORL1, SNRPA1, PRKCA, PSMA1, MRPL44, ERN1, DYRK1B, CFI, PNCK, PRDM11, ZNF837, MRPL22, ZBTB38, OPTN, TSSK6, ZNF121, VRK3, DNAJC22, ZSCAN16, NDUFB6, MRPS18B, PPA1, NDUFB4, TRA2A, RALY, MRPL16, SNRPE, ZBTB3, PFDN1, TGFBR2, SF1, ZNF875, SDHD, NDUFC2, SNRPB2, ZNF440, SGK3, LARP7, ZNF91, ZNF780B, TARS1, ZNF266, SLC25A4, ZFP2

Column: 41467_2025_59427_MOESM4_ESM.xlsx-FuncAnnoCluster-Unnamed_42
Genes (76): SRSF5, ZEB1, ZFP2, COX6C, ZSCAN26, UQCRH, CAMK4, ZNF28, SGK3, ZNF480, ZNF558, AGAP2, ZNF433, CSNK1D, SNRPB2, SNRPA1, TSSK6, BCL2L2-PABPN1, SNRPE, NDUFB4, NDUFS5, ZNF282, BRSK1, MRPS21, ROR1, ZNF595, ZNF423, MRPS18C, LMTK3, NEIL2, TGFBR2, TRA2A, DNAJC25, MRPL43, ZBTB7C, PFDN2, LSM5, SF1, PRKCA, HASPIN, RFX6, MRPL14, HNRNPAB, CAMK2D, POM121, NDUFB3, ZNF57, RP9, SNRPF, MRPL44, SFPQ, MRPS23, ZNF557, SDHD, PGBD1, ZNF681, RALY, HIF1A, ZNF121, FKBP1A, ERN1, MRPL16, MRPL18, GLIS1, DYRK1A, ZNF20, VDAC1, ZNF285, ZNF268, GTF3A, ZNF599, RREB1, SUCLG2, PKMYT1, KLF15, RPS20

Column: 41467_2025_59427_MOESM4_ESM.xlsx-FuncAnnoCluster-Unnamed_43
Genes (79): SOD2, NUAK1, ZNF837, CCNE1, CASZ1, ERN1, MAF, ZNF91, ERP44, RALY, SNRPA1, ZNF155, ZNF850, RPL22L1, ZNF282, PTBP2, ZNF10, VDAC2, MRPL58, BCL2, ZNF274, ZNF594, GTF3A, CDCA5, ZNF829, PRKCA, RREB1, ZSCAN26, ETV5, ABCB8, NDUFB3, NDUFC1, DDX39B, HNRNPC, CYCS, ZNF681, HASPIN, SRSF6, SNRPE, MRPS18B, MRPL47, COX6C, BARD1, EPHA2, SNRPF, ZNF557, CSNK2B, PRDX1, TOMM40, RNASEL, ZNF268, ZNF799, BCL2L2-PABPN1, ZNF20, SGK1, ZNF266, DYRK1B, NBDY, MRPL14, ZCCHC8, ZNF285, TWIST1, ADCY6, UQCRB, GLIS2, HNRNPA1, MRPL21, MRPL53, SGK3, CACNA1B, MAPT, HUNK, NACAD, CPT1C, RFX6, MRPL19, ZNF675, HSPA14, SNRPB2

Column: 41467_2025_59427_MOESM4_ESM.xlsx-FuncAnnoCluster-Unnamed_44
Genes (79): NDUFV2, NEDD4L, ZNF829, EPHA2, SGK1, BRSK1, ZNF395, MRPL50, KIF20A, ABCB8, THOC7, SRSF5, HNRNPM, RFX7, INCENP, UQCRHL, SNRPC, VDAC3, ZBTB38, DHX8, HNRNPC, TSSK6, ZNF592, MAP3K10, SNRPB2, ZNF681, ZNF433, GAR1, MRPL43, TFAM, SDHD, PNCK, RSL24D1, MRPL16, ZNF91, ZBTB7C, OMA1, LMTK2, ZNF837, ZNF480, ZNF57, SRSF7, GTPBP1, NDUFB1, ZNF780B, IRAK1, ZNF266, NOVA1, MRPS9, ZNF23, PPARGC1A, HNRNPA1, ZNF708, SUPT6H, SNRPE, HASPIN, ZNF799, ZNF675, ZNF274, NDUFAF1, ZNF268, MRPS18C, ACE, ZNF10, MRPS21, ATP5F1C, LMTK3, HIC1, PDHB, AGAP4, PSMD14, CSNK2B, PDCL3, CACNA1B, VRK3, DDX39B, ZNF557, SLC25A4, UQCRB

Column: 41467_2025_59427_MOESM4_ESM.xlsx-FuncAnnoCluster-Unnamed_45
Genes (72): ZNF23, CSNK2B, HESX1, ZNF57, RPS24, PPID, GTPBP3, BRSK1, MALSU1, ZNF480, ZNF91, RRS1, HASPIN, TSSK6, BCL2L2-PABPN1, PHC1, ZNF287, HSPD1, SUCLG1, PTBP2, DHX9, ZNF28, PPARGC1A, VDAC2, DYRK1B, ZNF799, SRSF10, ERN1, RFX7, MAF, BARD1, CASZ1, COX6C, ZNF395, SUCLG2, ZNF638, SGK3, NPR2, ZNF675, SFPQ, PFDN4, MRPL44, ATP5F1E, PSMD14, OMA1, MRPL21, HIF1A, MRPS9, ZNF471, PPIL3, HIC1, ZNF639, ZBTB38, SNRPF, TARS1, CSNK1D, MRPL50, DNAJC7, PRKAR1A, ZNF761, ZNF823, SRSF5, NDUFB6, MRPL47, NDUFB1, RPS27L, SRC, ZNF433, STK36, RFX2, UQCRH, ITPR2

Column: 41467_2025_59427_MOESM4_ESM.xlsx-FuncAnnoCluster-Unnamed_46
Genes (73): RFX6, ZBTB38, RCC1L, SRSF6, ACE, ZBTB3, MRPS9, ADH5, ZNF595, SF3B6, SNRPF, RBM11, ZFP2, ZNF91, MRPL48, SGK1, SUB1, UQCRHL, TSHZ1, ZNF433, RREB1, RBMX, NDUFB6, MKNK2, PPIA, PRDM11, TSSK6, NDUFB4, HNRNPA1, SGK3, RTN3, ZNF875, RPL7L1, SMS, MRPL14, MRPS18C, GRPEL1, ZNF638, RPL26L1, COX5B, RFX3, SNRPG, DNAJB11, ZNF155, ZNF140, COA4, ZNF675, ZNF793, PHKA2, CAMK2D, LSM3, VDAC1, DDX39B, PKMYT1, SRSF10, MLXIPL, HIVEP2, EPHA2, PRKCA, ZSCAN26, SRCAP, DCUN1D4, RNASEL, HSD17B8, UQCRH, NPR2, LMTK2, ZNF681, ZNF425, KIF20A, ATP5F1C, ZNF470, SPEN

Column: 41467_2025_59427_MOESM4_ESM.xlsx-FuncAnnoCluster-Unnamed_47
Genes (75): BAG2, AGAP2, NDUFB4, ZNF32, ZNF793, MRPS35, ZNF514, ZSCAN26, ZNF140, ZNF10, TFDP2, MRPL22, ATP5F1E, KIN, STK38, TBCE, ZFP2, BIRC5, NUCLEOLIN, BRSK1, MAPT, GRPEL1, CYP2E1, STYXL1, ZNF155, NSRP1, ZNF667, ATP5PF, RBM11, ZNF28, ZNF91, MRPL43, ZNF594, TCP1, SRSF1, UQCRH, MRPL13, PFDN6, ZNF599, TSSK6, NDUFB3, PRKAR1A, HNRNPC, ZNF33B, MAPK11, CAMK2D, TFAM, ZNF23, VRK3, S100A10, MAPK8IP1, RCC1L, SGK1, TARS1, PPIL1, ZNF20, VEGFA, STK4, PIF1, PKMYT1, LRP1, PPARGC1A, ZNF837, HIF1A, ZNF268, SF1, CSNK1D, IRF5, MAP3K13, SPEN, PNCK, ZNF433, MPHOSPH10, PGBD1, CRACR2A

Column: 41467_2025_59427_MOESM4_ESM.xlsx-FuncAnnoCluster-Unnamed_48
Genes (73): EPHA2, SRSF7, SRP9, PRKCA, LUC7L3, ZNF23, ZNF32, PRDX1, DNAJB5, SPEN, ELF4, NLRX1, RPL14, SRC, NDUFB3, U2AF1, PNCK, MAPK11, ZNF700, UQCRB, ZNF793, ZNF558, HNRNPA2B1, THEM4, SLC25A4, VDAC3, UQCRHL, ROR1, RPS20, HASPIN, ERN1, ZNF155, SGK3, HOXB8, TTBK2, RREB1, ZNF675, ZNF829, CAMK2D, STK4, NDUFA8, MRPL44, SFPQ, TMEM126B, HSPD1, ZNF30, PSMB7, BRAF, ZNF91, NDUFS5, RIPK1, DNAJA2, BRSK1, SRSF6, PRDM11, GTF3A, ZNF20, SGK1, ADAMTS17, NDUFB1, ZNF837, ZNF57, ZNF471, MRPL18, BARD1, ZNF274, SRSF10, LMX1B, MITF, HSPA1A, HNRNPA3, GRPEL1, ZNF28

Column: 41467_2025_59427_MOESM4_ESM.xlsx-FuncAnnoCluster-Unnamed_49
Genes (74): ZNF799, ZNF28, ZNF639, RIDA, EBF4, CWC15, SPATA18, CCT8, THEM4, NDUFV2, ZNF470, OPTN, ZNF708, TGFBR2, GAR1, ZSCAN16, CYCS, PSMD14, NR2F2, SF1, REPIN1, HIVEP2, ATP5PD, HNRNPA3, HBQ1, PIF1, PSMB5, ZNF558, TTBK2, ZNF780B, HNRNPD, ZSCAN26, ZNF91, PRKAR1A, ZNF433, CSDC2, SUPT6H, SGK1, MTHFS, PHC1, CASZ1, ZNF10, NUAK1, RP9, VRK3, ZNF30, ZNF155, AGAP4, RPL22L1, MRPL44, NDUFS5, TBCE, PKMYT1, CAMK2D, COL11A2, PRDM11, ZNF274, MRPS9, GCN1, NEIL1, ZNF514, PNCK, SUCLG2, HTATSF1, AHDC1, SSB, CCNQ, ITPR2, RBM11, MARK4, NDUFB1, SNRPC, HPRT1, SRCAP

Column: 41467_2025_59427_MOESM4_ESM.xlsx-FuncAnnoCluster-Unnamed_50
Genes (71): ZNF557, BRSK1, ZBTB3, MAPK11, ZNF708, SPEN, POLR2A, ZNF20, SSB, NLRX1, PRPF8, RRS1, MAGOHB, RBM41, CCT5, ZNF799, SHPK, ZBTB7C, PFDN1, HNRNPA2B1, MEX3D, ZNF23, RREB1, LARP7, VDAC2, ZNF558, HSPA9, RPL19, RSL24D1, MRPL19, ZNF57, PPID, ZCCHC8, TSHZ1, MRPS18C, CYP2E1, HASPIN, TXN, PSMB1, MMADHC, NDUFA5, ZNF28, ZSCAN26, GRK5, ERN1, HIC1, DHX8, NIFK, EPHA2, ZKSCAN4, ZNF155, PCBP1, SRSF7, ZNF516, STK4, COX5B, VDAC3, PDPR, ZNF780B, RPL7L1, NDUFB6, PKMYT1, PNCK, SNRNP48, NUAK1, NDUFV2, CEBPB, ZNF274, MAPK4, HIF1A, CASZ1

Column: 41467_2025_59427_MOESM4_ESM.xlsx-FuncAnnoCluster-Unnamed_51
Genes (70): LARP7, BRSK1, TANK, VDAC2, ZNF155, BRAF, SRSF3, PNPT1, ZNF780B, CYLD, TTBK2, GRPEL1, GRK5, ZNF91, TLE6, IRF5, HNRNPA3, BCLAF1, TSHZ1, IRAK1, TSSK6, ZNF23, NDUFA2, STAT5A, NDUFB4, MAP2K6, MRPS31, DHX9, PGBD1, PKMYT1, SRCAP, RPAP2, ZNF20, ZNF302, COX5B, ZNF28, DLX2, PSMB1, ZSCAN16, NDUFV2, TBCE, B4GAT1, ZNF599, COL3A1, ZNF557, STK4, SNRPA1, PIF1, SUCLG1, RREB1, RNASEL, CSNK2B, ZNF274, DNAJC19, TSEN34, TGFBR2, MRPL21, CASZ1, NIFK, ZNF429, RBMX, LSM5, MRPL53, HSPA9, RPS24, SNRNP48, ZNF799, HESX1, PFDN2, CAMK2D

Column: 41467_2025_59427_MOESM4_ESM.xlsx-FuncAnnoCluster-Unnamed_52
Genes (67): HSPA1A, MRPL22, ZNF594, ZBTB3, PIF1, H6PD, ABCB4, ROR1, MTERF3, ZNF595, ZNF675, PA2G4, HPRT1, NUAK1, MAPK8IP1, TRA2A, RPS20, CMPK1, ZNF23, ZNF875, ZNF395, SF1, LSM3, IRAK1, BTF3, STK4, MRPL16, PPARGC1A, EGR1, PNPT1, ZNF829, ZNF20, ZNF823, LARP7, CAMK2D, ZNF274, REPIN1, ZNF558, CASZ1, PPIG, GNAI1, KHDRBS3, PRDX1, ZNF799, ZNF268, DHX8, SSB, TOMM40, RBMS1, CHRNA7, ERN1, POLR2H, ATP5PF, MRPL50, TRIP6, UQCRH, KRAS, NDUFS5, ERBB4, SRPK2, NDUFA1, SRSF5, HNRNPAB, ALX1, STK36, TTBK2, NLRX1

Column: 41467_2025_59427_MOESM4_ESM.xlsx-FuncAnnoCluster-Unnamed_53
Genes (67): TTBK2, HSPA9, SGK3, AIMP1, HSPA4L, ZNF395, ALX1, SMN2, GRK5, LSM2, MTARC1, TSHZ1, STK36, MTERF3, RPL22L1, ZNF557, DHX8, RREB1, ZBTB3, ZNF30, THEM4, ZNF780B, COX6C, ZNF594, ZNF266, AGO2, ZNF350, ZNF274, HNRNPAB, MINDY2, KIF20A, ZNF23, S100A10, VDAC1, ZNF708, PRRC2B, NPR2, HNRNPM, IRAK2, ZNF229, NSA2, CDK18, SRSF5, NDUFV2, ZNF599, ZNF433, ZNF140, NIFK, ZNF675, CEBPB, UQCRB, UQCRH, RPS27L, NDUFB3, ZNF829, CDK12, UQCC2, NUAK1, PCBP1, EGR1, GLIS1, PFDN4, VDAC3, DHX9, SAP30, TSSK6, PSMB7

Column: 41467_2025_59427_MOESM4_ESM.xlsx-FuncAnnoCluster-Unnamed_54
Genes (68): SGK1, MRPS9, NSRP1, SAP18, ZNF875, ZSCAN16, NACA, RNMT, TAF9, PSMD14, PKMYT1, ZNF20, PSMB5, GRK5, LARP7, MRPL18, FOSL2, DLX2, FZD1, ZBTB7C, ZNF799, ZNF425, ZNF793, SLIRP, MIER1, IRAK2, FOXF2, ZNF675, ZNF395, LRP5, PLK3, SRCAP, ABCB8, SNRPF, MTERF2, ZNF700, ZNF30, ABCB4, PSMB7, UQCC2, ATP5F1C, HNRNPM, IRAK1, ZNF433, NDUFA8, HNRNPA2B1, STK38, ZNF708, PPARGC1A, SNAI1, VDAC2, PPIL3, GLIS2, PDSS1, CYP2E1, MRPL14, RSL24D1, ZNF850, HOXC8, ZNF471, NPM1, TARS1, HIF1A, ZNF429, ROR1, NUAK1, HCFC1, GLIS1

Column: 41467_2025_59427_MOESM4_ESM.xlsx-FuncAnnoCluster-Unnamed_55
Genes (66): HSPA4L, ZNF395, NFATC4, SLC25A4, TTBK2, TEFM, TIMMDC1, BARD1, POLR2K, PKMYT1, NDUFB6, ZNF433, CSNK1A1, CASZ1, ZNF32, AGO2, ZNF667, GRK5, SGK3, SNAI1, SRSF7, DHX9, STK4, ZNF496, ZNF557, ZNF23, NDUFB1, MKNK2, MRPL58, ZNF823, STK36, HIVEP2, ATP5PD, PHF5A, ZNF599, MRPL19, MTERF2, GTF2IRD2B, DGKH, VDAC1, PSMB5, ZNF155, FOXO1, RPS24, ZNF829, HNRNPA2B1, ACSF3, ZNF470, ZNF429, ZNF300, HNRNPC, RPL7L1, IRAK1, HNRNPD, RALY, RIPK1, GLIS2, POM121C, EPHA2, ATP5F1E, GAR1, ZNF793, NMI, PPIA, ZNF706, MORF4L1

Column: 41467_2025_59427_MOESM4_ESM.xlsx-FuncAnnoCluster-Unnamed_56
Genes (69): UQCRHL, ZNF708, ACE, ZNF875, ZNF823, STK36, RRS1, PBX2, CASZ1, ACSF3, ZNF425, ZNF91, ZNF20, ZNF229, SNRPG, SGK1, ATP5PF, RELA, PHC1, STK4, MKNK2, SNRPB2, DHX30, ERBB4, ZNF829, MGST1, HSPA9, BRSK1, ZSCAN16, RIPK1, HNRNPD, ZNF496, TBCE, IRAK1, CDKN1A, HOXC8, AGAP2, ZNF793, NSRP1, MRPL21, ZNF703, RBM41, TTBK2, ZNF675, ST13, ZKSCAN1, MRPL13, NDUFB4, SRSF6, SLC25A4, SF3B6, PARP14, RPL26L1, CDC42BPG, MAGED1, EPHA2, PFDN6, NOVA1, ITPR2, ZNF700, ZNF28, PSMB1, ZNF155, HNRNPM, MARK4, GLIS1, NDUFA5, PARPBP, PIF1

Column: 41467_2025_59427_MOESM4_ESM.xlsx-FuncAnnoCluster-Unnamed_57
Genes (63): ZNF28, MAP2K6, ZNF433, HNRNPAB, PPIL4, PSMB1, ZNF493, BRSK1, PSEN1, NDUFV2, ZNF823, ZNF274, TBL2, RBM41, RPL14, MRPL16, RPS20, ZNF268, NDUFA2, PPIL3, RELB, LARP7, NDUFA8, STK38, SRCAP, FOXG1, HNRNPA1, TBCD, PPID, CHRNA7, SYMPK, MRPL21, CDC42, SNRPA1, TWF1, ZNF667, NFATC1, ZBTB7C, NUAK1, MKNK2, NOVA2, STK36, ZNF599, ZNF425, SLIRP, GTF2IRD2B, CEBPE, NLRX1, PNPT1, PLK2, MSL3B, GLIS2, ZNF708, ZNF23, MARK4, NEU3, RNASEL, MAPK11, EPHA2, MRPL22, CDKN1A, PHC1, CSTF3

Column: 41467_2025_59427_MOESM4_ESM.xlsx-FuncAnnoCluster-Unnamed_58
Genes (64): HIF1A, FKBP5, HLCS, SUB1, RREB1, RIPK1, COX5B, TSHZ1, NUAK1, ATP5PF, SLIRP, EIF2AK3, MRPL22, SRPK2, UGCG, ZNF667, BRSK1, RPL22L1, ABCB8, SRSF10, ZNF274, RPL19, TBCC, STK38, REPIN1, CEBPZOS, ZNF700, PAK4, PARP10, HNRNPA1, ZNF140, TDP2, NR2F2, ZNF155, ZNF493, BRAF, YRDC, NDUFB3, SNRPE, SRCAP, SRSF1, ZBTB18, PFKFB4, ZNF28, CAMK2D, SRSF7, HNRNPA2B1, DHX9, NDUFAF7, IRAK2, ZSCAN16, ATP5PD, HNRNPC, ZNF425, ZNF251, NDUFA1, ZNF675, ZNF793, CASZ1, ZNF829, TBX20, PPARGC1A, TRMT10C, ZNF429

Column: 41467_2025_59427_MOESM4_ESM.xlsx-FuncAnnoCluster-Unnamed_59
Genes (61): PNCK, ZNF155, CDK18, COQ3, ZNF667, DHX8, RIPK1, TBCA, E2F2, ZNF823, MRPL14, RHEB, MRPL21, H2AC20, HNRNPC, NDUFA8, FOXG1, U2AF1, ZNF32, MAP2K6, PA2G4, ZNF595, PFKFB3, GRK5, LYAR, TTBK2, BRAF, PPCS, ZKSCAN4, EIF2AK3, HNRNPM, SNRPF, ZNF423, ZNF700, ZNF28, RBM41, TWIST2, NFATC4, HOXD10, RNASEL, MTERF2, ZNF251, YRDC, RTN4, MKNK2, NUAK1, ZNF395, NDUFV2, MARK4, NDUFA5, ZNF708, ZNF433, ZNF266, RSL24D1, CACNA1B, RBMX, HIVEP2, TSHZ1, ZNF43, ZBTB17, SMNDC1

Column: 41467_2025_59427_MOESM4_ESM.xlsx-FuncAnnoCluster-Unnamed_60
Genes (63): SRPK2, MARK4, HEXIM1, ZNF700, ZNF429, ZNF274, ZNF667, MRPL22, ZNF20, RPL26L1, ABCB8, GRK5, ZBTB7C, HNRNPD, ZNF43, ZKSCAN4, RELA, COX6C, IRAK1, STK38, WDR54, ZNF155, HSPE1, NDUFA2, CASZ1, CAMK2D, DHX30, ATP5PD, MAP2K6, ZNF268, TSHZ1, MTHFS, PPIL4, ZNF28, ZNF425, ZNF44, ZNF302, MSRA, CDC42BPB, RBMX, RBM11, LRP5, SNRPC, ZSCAN26, ZBTB17, FOSL2, EGR1, COQ3, AK5, MYO6, FOXO1, SUPT6H, PLK3, MAPK4, HNRNPC, ZNF595, RCAN2, ZNF423, DHX9, SRC, BARD1, UQCC2, NDUFAF4

Column: 41467_2025_59427_MOESM4_ESM.xlsx-FuncAnnoCluster-Unnamed_61
Genes (65): ZNF823, SAR1B, ZNF44, RPS24, RIPK1, ZBED3, RELA, NDUFAF2, DPH6, ZNF595, TWIST2, AADAT, UQCRH, ZNF155, NUAK1, ZNF667, ZNF229, NPR2, COQ2, CHKA, DNAJC15, RPS20, ZNF302, SNAI1, PRRC2B, OMA1, ZNF33B, HIVEP2, PNCK, NDUFB1, PPIL3, IRAK1, PKMYT1, PRPF8, NDUFA1, GRIN2C, TSHZ1, EGR1, MAPK4, ZNF268, ZKSCAN4, STK36, BRAF, HNRNPA2B1, MRPS35, BTF3, NDUFA5, ZNF140, ZNF350, PAK4, TWIST1, SRPK2, RREB1, PPIL4, ZNF423, FOSL1, ZNF23, CDK18, ATP5PF, E2F3, MSRA, ZNF594, HIPK2, GLI2, ZNF557

Column: 41467_2025_59427_MOESM4_ESM.xlsx-FuncAnnoCluster-Unnamed_62
Genes (64): ZBTB16, HNRNPD, ZNF300, HLCS, STK4, LMX1B, PHC1, ZNF23, PAK4, NDUFAF7, GTF2IRD1, ZNF423, GLIS1, RREB1, ZBTB3, NDUFA8, GLI2, RBMX, ZNF30, PKMYT1, FARSB, COX6C, ZNF471, NDUFA2, RNF157, ZNF700, STAT5A, PLK2, ZNF71, NR2F2, ZNF302, IRAK2, RPL22L1, ITPR2, FOSL2, TNRC6A, MARK4, ZNF140, LYAR, CSNK1A1, ZNF274, OARD1, ZNF20, MRPL13, ZNF268, PSMB7, ZFP36L1, SRC, COQ2, ZNF592, GNAS, MRPL18, CCT6A, ZKSCAN4, MAP2K6, ABCB4, NKX6-1, SRPK1, MDH2, ZNF425, RIMKLB, ATP5F1C, PPIL1, ZNF595

Column: 41467_2025_59427_MOESM4_ESM.xlsx-FuncAnnoCluster-Unnamed_63
Genes (61): ZNF675, PSEN1, RPL26L1, HSPA4L, SNAI1, EIF2AK3, BCLAF1, RNF157, SBK1, TWIST1, ZNF32, MTERF3, ZNF423, NFATC4, TTBK2, NDUFAF2, ZNF302, RBM41, EGR1, ING4, HIVEP2, STK36, NPR2, ZNF268, SOD2, MTHFS, EIF2B3, HNRNPA3, ZNF195, ZSCAN16, MAPK4, MAP2K6, NDUFA1, PSMB5, ZNF592, HNRNPC, MKNK2, HTATSF1, ZNF700, NDUFAF3, PPCS, ERP44, TUBB4A, GLIS2, ZNF350, ZNF30, ZNF23, NDUFAF7, DHX30, SRPK2, COL11A2, XRCC5, MEX3D, ZNF300, ZNF266, ZNF667, ZNF471, RREB1, GLIS1, STK4, LIMK1

Column: 41467_2025_59427_MOESM4_ESM.xlsx-FuncAnnoCluster-Unnamed_64
Genes (57): ING4, TRA2A, LARP7, ZNF140, ZBTB17, EIF2AK3, AGAP2, ZKSCAN4, CDK18, NUP35, RDH11, LSM1, ZNF195, ATP5F1E, ZNF471, ZNF300, E2F7, NDUFAF1, COX5B, RPS24, RREB1, ZBTB3, TBX20, MYO6, ZBTB9, ZNF470, PKMYT1, ZNF354A, ATP5F1C, STK38, TRIM6, CDK4, SRPK2, BRAF, ZNF268, CYLD, HIF1A, ZNF23, ZNF700, KRAS, HSPE1, GLIS2, ZNF433, CYB5R3, NUAK1, CDK12, NDUFAF2, ZNF302, ATP5PD, HOXD4, ZNF266, PSMB1, MRPL19, TTBK2, PDCL3, PAK4, MTERF2

Column: 41467_2025_59427_MOESM4_ESM.xlsx-FuncAnnoCluster-Unnamed_65
Genes (60): RREB1, UQCRHL, SLIRP, TRIM6, ZNF829, B4GAT1, GTF2IRD1, MRPS31, ZKSCAN1, ZNF423, ZSCAN16, ZNF468, ZNF20, ZFP69, STK4, LARP7, CDK18, ZNF470, CAMK4, ZNF229, ZNF140, BRAF, STK38, ZBTB7C, PLK3, GLIS1, GRK5, SOD2, ZNF195, HLA-DRB1, PA2G4, SRPK1, ABCB8, ZNF100, NAE1, SMN2, TCFL5, MAP2K6, MED12L, COX6C, NDUFAF1, ZNF268, ZNF266, ING2, CIBAR1, TUBB4A, DPH6, EIF2AK3, FOXF2, GRPEL1, ABCA2, RPAP1, NACA, NUP155, NUAK1, HNRNPM, ZNF793, ZNF850, TANK, MARK4

Column: 41467_2025_59427_MOESM4_ESM.xlsx-FuncAnnoCluster-Unnamed_66
Genes (55): ZNF496, SAP18, ZBED3, ZBTB3, IRAK1, NDUFA5, ZNF708, SMAD2, SRPK2, ING2, ZNF302, RIMKLB, MRS2, ZNF266, APOE, ZBTB16, ATP5F1E, SRPK1, ZNF470, CSNK1A1, HOXD9, ATP5F1C, MAPK11, HNRNPC, CWC15, ADCK2, HIF1A, ZNF300, ZBTB17, ZNF23, TTBK2, RREB1, FNIP2, ZNF354B, ZNF32, RELA, NEU1, PLK3, TDP2, ZNF423, ZNF20, GRK5, GLIS2, DNAJA2, TBL2, CDC42BPB, ZNF155, CIBAR1, PRRC2B, TRIM5, MRPL16, HLCS, SP6, E2F2, STK17B

Column: 41467_2025_59427_MOESM4_ESM.xlsx-FuncAnnoCluster-Unnamed_67
Genes (56): CDC42BPG, STARD13, ZNF829, IRAK1, ZNF429, PSMC1, RIPK1, PGBD1, ADI1, TRIM5, HIPK2, ALX1, MAGOHB, BST2, NFATC4, ZNF268, ZSCAN16, STAT5A, TBCE, MAPK4, ZNF33B, ZNF28, WNK2, CDK4, BARD1, RBMX, ZFP69, ZNF251, NDUFV2, TP73, SYMPK, TUBB4A, UQCRHL, SMPD1, DHX30, ZBTB3, SRPK2, UQCRH, ZBTB17, STK36, CDK18, ACSF3, MRS2, NUAK1, CHKA, RPS27L, AGO4, CSNK1A1, PBX2, ZNF20, ZNF140, ZKSCAN1, MRPS17, NOS2, SNAI1, ZNF23

Column: 41467_2025_59427_MOESM4_ESM.xlsx-FuncAnnoCluster-Unnamed_68
Genes (56): FZD1, ZNF536, RNF150, ZNF140, PLK2, NUAK1, RREB1, PLK3, MTERF3, PPIL4, REPIN1, POM121C, NFATC1, RDH14, COX7B, ZNF23, ATP5F1E, TDP2, PAK4, ZNF274, ZNF823, ZNF496, PSMC1, WNK2, ZBTB7C, ZNF266, RALY, ZNF829, ZFP69, STK36, E2F3, ZBTB17, ZNF71, ZNF30, MRPL14, NDUFAF2, ZNF708, FOSL2, PSMB7, GRK5, PRKAR2A, EGR1, TRIP6, CYCS, XRCC5, LSM5, SRPK1, NDUFA2, ZNF300, CDC42BPG, IMPA2, CDK18, MAP3K10, ZBTB16, GLI2, MRPS17

Column: 41467_2025_59427_MOESM4_ESM.xlsx-FuncAnnoCluster-Unnamed_69
Genes (58): MRPL58, ZNF395, ZFP69, SMPD1, ZNF488, MRPS15, ZNF775, UQCRHL, IRAK1, ZSCAN16, ASL, ERBB4, ZNF829, ZBTB16, AGO2, ZKSCAN1, CYCS, RHEB, ZBTB7C, TUBA1B, ZNF536, COX7B, LIMK1, NDUFA1, DTNA, ATP5PF, CDK12, MAPK11, ZBTB9, ZNF30, CSNK1A1, HSPA1A, ZNF429, PLK2, PSMG4, ZNF268, TNRC6A, CRACR2A, ZBTB18, EGR1, MESP1, MAP3K10, ZNF425, NR2F2, SRPK2, ZNF300, ZNF708, ABCA2, SNRPB2, REPIN1, LSM3, STK38, ATXN1, EIF2AK3, H2AC20, MTERF2, TRIT1, NFATC4

Column: 41467_2025_59427_MOESM4_ESM.xlsx-FuncAnnoCluster-Unnamed_70
Genes (56): ATPSCKMT, GNAL, ABCA3, ZNF506, WARS2, FASTKD1, ZKSCAN1, ING2, HNRNPA1, HESX1, BRAF, PLK3, ZNF266, SRPK1, NDUFA8, ZNF493, ZNF32, POM121C, MAP3K10, ZNF829, CHTF8, CDC42BPG, EIF2AK3, PGK1, CCT6A, PHC1, MAP3K13, PSMG1, RIOK2, FOSL2, MARK4, IRAK2, SP9, STK36, SBK1, SMAD2, ZNF775, PSMB5, ZNF30, ZNF300, ZNF708, AGO1, CASZ1, PA2G4, ZNF613, ARNT2, ZNF703, ZBTB17, HLCS, CDK12, MRPL13, RREB1, ZIK1, LIMK1, MRPS15, ZNF667

Column: 41467_2025_59427_MOESM4_ESM.xlsx-FuncAnnoCluster-Unnamed_71
Genes (55): EIF2AK3, EGR1, SRSF10, ATP5PD, LSM2, ZNF300, ZNF485, ZNF829, ZNF700, BRI3BP, MAP2K6, PCBP3, POM121C, PLK2, ALDH4A1, RIPK1, AGO2, MKNK2, PSMB1, ZBTB7C, NDUFAF1, CDK14, ZNF429, CHKA, ZNF251, SMAD4, CDC42BPB, ZNF100, ZFP69, ZNF266, FASTKD3, ZNF823, PRPF8, RNF150, ANXA1, ERBB4, COX6C, FOSL2, ADCK2, PSMC1, ADAMTS17, ZNF354A, BCL2, SNAI1, ZNF140, NOTCH1, BRAF, FASTKD1, FOSL1, PPCS, MAP3K13, ZKSCAN1, ZNF536, CDK18, HNRNPM

Column: 41467_2025_59427_MOESM4_ESM.xlsx-FuncAnnoCluster-Unnamed_72
Genes (54): RIOK1, MARK4, ZNF266, MLXIP, NDUFA5, SMNDC1, ATXN1L, ZNF775, CDK4, PLK3, HNRNPM, ZNF229, SRPK2, ZBTB17, ZNF140, STK38, ABCE1, ZNF30, COX7C, BNC2, CDK14, LIMK1, IRAK2, BRAF, CYCS, CDC42BPB, HNRNPD, GRIN2C, FASTKD3, XRCC5, PRKAR2A, NFATC4, GNAS, PCBP1, ZNF32, SRCAP, ZNF823, HIVEP2, FARSB, ZNF121, ALX1, ZNF43, MYO5A, HIPK2, ZNF506, NFYA, ZFP36L1, ZBTB18, ZNF429, ZNF480, TBL2, ZNF850, NUDT9, MRPL21

Column: 41467_2025_59427_MOESM4_ESM.xlsx-FuncAnnoCluster-Unnamed_73
Genes (55): SRPK1, MAP2K6, ZNF536, NDUFV2, ZNF43, TDP2, PLK2, ZBTB16, MAGED1, HESX1, ZNF496, ZKSCAN4, RBM11, ZNF251, ZNF488, ZNF354B, MRPL22, ZBTB17, ANXA5, SNAI1, FOXF2, CAMK4, MYO6, ZNF700, ZNF140, CDC42BPB, ATP5F1C, CYCS, COX7C, TAB1, BRAF, ZNF506, MRPL32, HIPK2, CLEC2D, AGO1, EIF2AK3, ZBTB18, RIPK1, SMAD2, ZC3H10, ZNF823, HOXD4, TGFB1, GLI2, ZNF425, DYRK4, GARS1, CDK18, MKNK2, ZNF460, ZNF44, NOS2, PHF5A, HNRNPDL

Column: 41467_2025_59427_MOESM4_ESM.xlsx-FuncAnnoCluster-Unnamed_74
Genes (49): ZNF43, ZNF808, GLI2, HNRNPD, TRIP6, ZNF667, MRPL42, CALM1, FLT1, MAPK11, ZBTB17, CSNK1A1, HSPA1A, COQ3, HIPK2, STK38, ZIK1, NOVA1, KMT2B, ZNF775, STK17B, ZNF32, EGR1, MTHFS, DHFR, MARK4, ZNF181, ZNF823, MYD88, ZNF480, GTF2IRD1, ZNF423, ZNF229, SRPK1, DPH6, NFYB, TUBB4A, MAP2K6, BRAF, ABCA3, PLK3, MRPL32, HIVEP2, TCF12, CDKN1A, NR2F2, SRPK2, ZBTB16, PCBP3

Column: 41467_2025_59427_MOESM4_ESM.xlsx-FuncAnnoCluster-Unnamed_75
Genes (55): ZFP69, PLK2, ZNF140, ZNF700, ZNF229, MEX3D, RIMKLB, ZNF251, HOXD9, ZNF20, RIPK4, PAICS, MRPL3, EIF2AK3, ZNF268, ZNF425, KCND3, AGO2, HLA-DRB1, HNRNPC, POMK, ZNF44, FZD1, PPIL1, CDC42BPB, MSRA, LYRM4, CDK18, ZNF529, ZNF33B, ZNF407, ZNF493, H3-3A, NOVA2, EGR1, SRPK1, CDC42BPG, MAPK11, PCBP1, BMPR2, SBK1, ZBTB9, NDUFA2, ATP5F1E, MRPL42, ZNF32, ZBTB16, CALM2, RIPK1, MAPK4, ZNF468, ALX1, ZNF485, MPHOSPH10, ZNF302

Column: 41467_2025_59427_MOESM4_ESM.xlsx-FuncAnnoCluster-Unnamed_76
Genes (51): SRPK2, MAPK11, ZNF425, PLK2, ZNF468, CDK4, ZNF121, MRPL2, SP6, EIF2AK3, ARNT2, NDUFA1, SRPK1, HNRNPA2B1, ZBTB16, ZNF43, ZBTB9, ZFP69, ZNF526, ZNF30, ZIK1, ZNF667, FOS, ZNF423, CDK12, ZNF23, GTF2IRD1, HIVEP2, MAST3, PAK4, HOXD8, ZNF808, ZNF268, ATP5PF, ZNF70, NR1H2, NDUFAF7, HNRNPA3, ZNF407, MYO5A, UQCRHL, GAR1, ZNF700, PLK3, RREB1, HIPK2, MARK4, ZNF251, MAP3K10, MRPL3, BAZ1A

Column: 41467_2025_59427_MOESM4_ESM.xlsx-FuncAnnoCluster-Unnamed_77
Genes (50): MRPL2, RREB1, HIVEP2, NDUFAF4, MAPK4, HLA-DRB1, ZNF536, PIN4, ZKSCAN4, HIF1A, HNRNPD, CHKA, ZNF57, CCT6A, ZNF268, SRPK1, MAPK11, ZNF644, CAMK4, SMAD4, ZNF71, MAP2K6, TP73, ZNF32, LPCAT1, BRAF, ZNF485, CDK18, ZNF529, AKAP10, RPL14, PNPT1, ZC3H10, ZNF667, HOXC8, NDUFA8, LIMK1, ZNF44, PIK3C2B, ZNF526, BAZ1A, SP6, EIF2AK3, SNRNP48, SBK1, STAT3, ZNF700, CDK12, ZNF30, ZNF43

Column: 41467_2025_59427_MOESM4_ESM.xlsx-FuncAnnoCluster-Unnamed_78
Genes (51): MAP3K13, DYNLL1, PSMC1, ZNF700, ZNF775, TAF5L, ZNF302, BRAF, PLK2, STK17B, SNAI1, ZNF488, ABCA2, MRPL40, HNRNPC, TAF11, H3C2, RALY, SREBF1, CDK12, NFXL1, AKAP10, ZNF407, ZNF404, NDUFAF1, ADCK2, PAK4, BAZ1B, ZNF43, NDUFAF2, MTHFS, SRPK2, SRPK1, ZSCAN16, RREB1, ZNF808, EEF2K, ZNF496, ZNF480, MAPK11, ZNF423, ZNF468, FOXF2, CPSF3, ZNF44, HOXD4, ZNF536, GTF2IRD2B, ATP5PD, ZNF30, ZFP69

Column: 41467_2025_59427_MOESM4_ESM.xlsx-FuncAnnoCluster-Unnamed_79
Genes (51): HNRNPA2B1, ZNF536, MAP2K6, ZNF883, KCND3, ZNF526, SFXN4, LSM1, HNRNPC, SP6, ZNF44, ZNF268, ZSCAN16, ZNF302, GTF2IRD1, NCOA2, RCOR2, CAMKV, EIF2AK3, MRPL40, ZNF496, NDUFA5, SBK1, CDK18, MAP3K10, ZNF468, COX6C, ZNF613, BAZ1B, ZKSCAN4, PAICS, MRPL1, ZNF529, CDK14, MESP1, PLK3, WNK2, NFATC1, ZNF775, SNRPB2, GLIS2, TRMT13, CDK4, ZNF300, GGCT, ZNF808, SSBP1, CDKN1A, ZNF30, ZEB1, NFYB

Column: 41467_2025_59427_MOESM4_ESM.xlsx-FuncAnnoCluster-Unnamed_80
Genes (49): ZNF496, CAMK4, ADCK2, PPIL3, RPS24, CDK12, ZNF404, ZNF268, HNRNPA1, FOXN3, SNAI1, PLK3, ABCE1, ZIK1, BAZ1A, NDUFAF3, MAP3K10, ZNF529, MMP15, RIOK2, HOXD9, GNL3, ZNF251, ZNF500, ZNF862, SRPK1, BRAF, CSRNP1, ZNF407, CHKA, CYLD, ZNF121, SRPK2, ZNF493, ZNF266, ZKSCAN4, RREB1, LARP7, ZNF536, GRIN2C, ZBTB16, MRPL1, ZNF775, C1QBP, BCL2, SBNO2, ZKSCAN1, NOS2, GLI2

Column: 41467_2025_59427_MOESM4_ESM.xlsx-FuncAnnoCluster-Unnamed_81
Genes (53): ZNF485, ATP5F1C, CSNK1A1, AMACR, ZNF57, FOXD2, ZNF266, ZNF775, CYCS, NR2F2, CASP3, ZNF302, ZNF526, STK17B, ZNF761, DCAF13, HOXC8, CDK12, SP9, C1QBP, ZNF354A, CDC42BPB, CDK4, NCOR2, CCT6A, RIOK1, CDK14, XRCC5, CWC15, RBMX, GLI2, TP73, ZNF300, SRPK1, HIBCH, CDK18, BNC2, ZBTB7C, ZNF644, RNF157, ZKSCAN1, SFXN2, HOXD8, ZCCHC12, RREB1, ZNF536, NR1H2, ZNF100, ZNF500, ZNF251, ZNF708, ZNF493, ZNF599

Column: 41467_2025_59427_MOESM4_ESM.xlsx-FuncAnnoCluster-Unnamed_82
Genes (48): FARSB, ZNF268, ZNF300, TUBB4A, ADCK2, ING4, STK17B, ZNF883, MAGOHB, ZNF496, HIBCH, ZNF44, ZSCAN16, NDUFA2, PXDN, SCYL2, HIPK2, CDC42BPG, ZNF302, PLK3, ZNF266, RPL19, ZNF404, KLF2, ZNF480, KLF10, MIDEAS, ZNF485, BCKDHA, ZNF697, ZBED3, CDKN1A, ATXN1, H3C4, ZNF595, H1-4, ZNF251, WNK2, NDUFAF1, ZBTB17, PLK2, NSA2, NUP35, STAT3, MAP3K13, TUBA1B, ZNF775, ZBTB7C

Column: 41467_2025_59427_MOESM4_ESM.xlsx-FuncAnnoCluster-Unnamed_83
Genes (50): TCF12, ZNF862, RAB5A, PLK2, WNK2, MRPL47, CDK14, ZBTB18, GLI2, ZNF850, STAT5A, CDK4, MESP1, ZNF100, HOOK2, NDUFA1, BCKDHA, ZNF251, POM121C, CIBAR1, ZNF266, KSR1, SP9, ZNF644, ING2, ATP5F1E, ZNF460, ZIK1, ZNF493, FOXJ2, SRPK1, ZNF300, KLF12, LYAR, ZNF43, CSNK1A1, NFATC4, ZNF121, NOP58, LSM5, ZNF268, ZEB1, MAP3K10, ABCA3, EIF2B1, ZNF594, TRIM6, TOP2B, ADCK2, ZNF599

Column: 41467_2025_59427_MOESM4_ESM.xlsx-FuncAnnoCluster-Unnamed_84
Genes (45): ZNF761, BNC2, PBX2, STRADB, LIMK1, ZIK1, ZNF480, NBDY, GTF2IRD2B, MRS2, CDK12, NDUFC1, FOS, MAPK11, ZNF493, CDC42BPG, MAP3K10, FOSL2, ZNF251, MRPL47, HNRNPA3, CIC, HLA-DQB1, RNASEL, ING2, CDK4, ZKSCAN1, ZNF100, ZNF44, WNK2, ABCA2, ZNF429, TRIM5, EIF2AK3, ZBTB17, NUP37, ZNF354B, INTS13, ZNF140, UQCRHL, ZHX2, OLA1, PSMA1, ZNF496, ZNF883

Column: 41467_2025_59427_MOESM4_ESM.xlsx-FuncAnnoCluster-Unnamed_85
Genes (43): ZNF181, MAP3K10, BRAF, TRIM5, ZHX3, ELOC, WNK2, RAB39A, ZSCAN16, ZNF57, RIPK4, ZNF493, MAP3K13, ZNF485, PTRH2, GLI2, SREBF2, ZNF471, OTUD7A, ZNF251, CDK12, ZNF703, EGR1, MRPS17, GLRX2, ZNF761, ZNF300, ZNF460, PLK2, LSM3, PSMC1, CPSF3, ZNF266, ZIK1, EIF2AK3, AACS, ZNF44, ZNF595, BNC2, NDUFC1, NFKB2, NFATC1, CDK4

Column: 41467_2025_59427_MOESM4_ESM.xlsx-FuncAnnoCluster-Unnamed_86
Genes (40): LIMK1, ZNF121, LSM1, MAP3K10, ZBTB7C, ZNF639, ANXA1, CETN2, RAPGEF1, ZNF594, GLI2, SREBF1, CDK12, RIOK2, ATF7IP2, SRPK1, MIER1, KLF13, FOSL1, HUNK, GLRX2, COX7B, ZNF592, CYCS, MRPL48, ZNF43, COX6C, ZNF266, ZNF808, ZNF140, CAMK4, ZNF33B, BRAF, ZNF485, ZNF251, CDK14, IMPA2, ZNF761, MYO5A, ZEB1

Column: 41467_2025_59427_MOESM4_ESM.xlsx-FuncAnnoCluster-Unnamed_87
Genes (44): VEZF1, ZNF44, FOSL2, FOXF2, FARSB, ZNF808, ZNF485, STK17B, TGFBR2, HEYL, GRIN2C, ZNF121, CDK12, ZNF780B, CLIC4, ZBTB16, ZNF100, ZNF480, CDC42BPB, ZNF529, PA2G4, EIF2AK3, COQ10B, ZNF70, STAT5A, MAP3K13, KIF1A, ZNF823, MRPL48, ZNF407, SMPD1, GPR37, LSM2, KRAS, ZNF43, ZBTB18, ZNF516, GLI2, ZNF350, BRAF, ZNF592, BNC2, RNASEL, ZNF181

Column: 41467_2025_59427_MOESM4_ESM.xlsx-FuncAnnoCluster-Unnamed_88
Genes (42): ZBTB17, SGK3, TOP2B, ZNF460, BRAF, ZNF121, EGR1, MLXIPL, ZNF57, COQ10B, MTHFS, ZNF595, ZNF470, RIOK1, MRPS15, ZNF526, CALM1, HNRNPM, ZNF471, SYNCRIP, LSM5, ZNF32, RIOK2, TAB1, MBIP, ZNF44, WNK2, ZNF780B, FOXD2, MRPL43, ZNF480, SF3B6, ATP5F1C, NFKB2, ZNF181, ZNF529, ZNF407, CDK14, ZNF33B, GLI2, ZNF71, HIPK2
